Paper: PMC10785515
Gene lists read by software from the paper's tables and supplementary files (Rummagene). Names were converted to human gene symbols, whatever the organism studied; row order is not kept.

Column: 40001_2024_Article_1642.nxml--Gene
Caption: we identified seven potential transcription factors (TFs) that could potentially regulate the expression of S**1**  The potential transcription factors for S100A7S100A7GRHL1STAT1SATB1GRHL3FOXN1ASCL1
Genes (7): ASCL1, FOXN1, GRHL1, GRHL3, S100A7, SATB1, STAT1
